Gene lists read by software from the paper's tables and supplementary files (Rummagene). Names were converted to human gene symbols, whatever the organism studied; row order is not kept.

Genes (9): CD2AP, CDSN, CS, CTSC, LIAS, MAP3K14, PDGFB, TWIST1, VCL
Column: 12909_2025_Article_6915.nxml-Table_2-Score_post_minus_pre

Genes (8): CD2AP, CDSN, CS, CTSC, LIAS, MAP3K14, PDGFB, TWIST1
Column: 12909_2025_6915_MOESM1_ESM.docx-0-Supplement_table_1_Self-evaluation_of_suture_methods

Paper: PMC11895295
